Source: Rummagene, which extracts columns of genes from supplementary tables. Genes are given as human symbols even where the study used another organism, and not in the table's order.

Genes (1723): AAK1, ABCC4, ABCF1, ABHD14B, ABHD16A, ABI1, ABI2, ABLIM1, ABLIM2, ABR, ACBD4, ACIN1, ACSL3, ACSL4, ACSS2, ACTA1, ACTA2, ACTB, ACTC1, ACTG1, ACTG2, ACTN1, ACTN2, ACTN3, ACTN4, ADAMTSL1, ADAR, ADCY6, ADD1, ADD3, ADGRA2, ADGRG7, ADNP, AFAP1L1, AFDN, AGPS, AGR2, AHCTF1, AHDC1, AHNAK, AHNAK2, AHSG, AJUBA, AKAP1, AKAP11, AKAP12, AKAP13, AKAP17A, AKNA, AKT1S1, AKT2, ALB, ALDOA, ALKBH5, ALPG, ALPP, ALS2, AMER1, AMOTL2, AMPD2, ANAPC1, ANK1, ANK2, ANK3, ANKHD1, ANKHD1-EIF4EBP3, ANKIB1, ANKRD13D, ANKS1A, ANKZF1, ANP32A, ANXA1, ANXA5, AP2B1, AP2M1, AP3D1, APBB1IP, APEH, APOA1, APOL1, APPL1, APRT, ARAF, ARAP1, ARAP3, ARFGEF1, ARFGEF3, ARGLU1, ARHGAP1, ARHGAP12, ARHGAP17, ARHGAP21, ARHGAP22, ARHGAP23, ARHGAP25, ARHGAP33, ARHGAP35, ARHGAP39, ARHGAP45, ARHGAP9, ARHGEF11, ARHGEF12, ARHGEF16, ARHGEF17, ARHGEF2, ARHGEF35, ARHGEF40, ARHGEF5, ARHGEF6, ARID1A, ARID1B, ARL6IP6, ARMC10, ARMCX3, ASAP1, ASAP2, ASB9, ASCC3, ASPSCR1, ASXL2, ATG13, ATG16L1, ATG2B, ATG9A, ATIC, ATN1, ATP13A1, ATP5F1A, ATP5F1B, ATP5MF, ATP5MF-PTCD1, ATXN1, ATXN2, ATXN2L, AUP1, AUTS2, B4GALT1, BACC1, BAD, BAIAP2L1, BAIAP2L2, BAZ1A, BAZ1B, BAZ2A, BBX, BCAR3, BCKDHA, BCL11A, BCL2L12, BCL2L13, BCL3, BCL7C, BCL9, BCL9L, BCLAF1, BCR, BET1L, BICD1, BICD2, BIN1, BIN2, BIRC2, BIRC6, BIVM-ERCC5, BLOC1S3, BLTP1, BLTP3B, BMP2K, BORCS6, BPTF, BRAF, BRD3, BRD8, BRPF3, BRWD1, BUD13, C11orf52, C11orf58, C11orf96, C14orf93, C1orf198, C1orf35, C3, C3AR1, C4A, C4B, C4B_2, C6orf132, CAAP1, CAD, CADPS2, CALD1, CAMK2G, CAMKK2, CAMSAP1, CAMSAP2, CAMSAP3, CANX, CAPN15, CARD11, CARHSP1, CARMIL1, CASKIN2, CASS4, CAST, CAVIN1, CAVIN2, CAVIN3, CBFB, CBX6, CBX8, CC2D1A, CCAR2, CCDC117, CCDC120, CCDC6, CCDC71L, CCDC85C, CCDC86, CCDC88B, CCDC9, CCDC92, CCDC9B, CCNL1, CCNL2, CCNY, CCNYL1, CCZ1, CCZ1B, CD2AP, CD2BP2, CDC16, CDC42EP1, CDC5L, CDK1, CDK11A, CDK11B, CDK12, CDK13, CDK16, CDK17, CDK18, CDK2, CDK3, CDK7, CDKN1C, CDR2, CDV3, CENPA, CENPB, CENPC, CENPF, CEP131, CEP170, CEP170B, CEP192, CEP250, CEP55, CEP68, CEP89, CFAP410, CFAP77, CFL1, CGN, CGNL1, CHAF1A, CHAF1B, CHAMP1, CHCHD6, CHD4, CHD7, CHD8, CHMP2A, CHMP2B, CHMP7, CHTF18, CIC, CIMAP1B, CIRSR, CIZ1, CKAP4, CLASP1, CLASP2, CLCN2, CLDN3, CLDN6, CLEC16A, CLIC6, CLIP1, CLIP2, CLN3, CLN6, CLNS1A, CNBP, CNKSR1, CNNM4, CNOT12, CNOT4, COASY, COG4, COL13A1, COL14A1, COL1A1, COL1A2, COL6A3, COPA, COPE, CORO7, CORO7-PAM16, CPEB3, CPSF7, CRABP1, CRACD, CRIP2, CRK, CROCC, CRTC2, CRTC3, CSNK1D, CSNK1E, CSRP1, CTIF, CTNNA1, CTNNA2, CTNNB1, CTNND1, CTPS1, CTTN, CTTNBP2NL, CTU1, CUL3, CUL4A, CUL4B, CUL7, CUL9, CUX1, CXXC1, CYFIP1, CYS1, DAB2, DACH1, DACT3, DAP, DAPK2, DAXX, DBN1, DBNL, DBP, DCAF1, DCLK1, DCP1A, DCTN2, DDA1, DDB2, DDI2, DDX10, DDX17, DDX24, DENND1A, DENND4C, DERL1, DES, DFFA, DGCR8, DHX16, DHX9, DICER1, DIDO1, DIP2B, DIP2C, DKC1, DMAP1, DMBT1, DMD, DMTN, DNAAF2, DNAJA1, DNM1, DNM3, DNPH1, DOCK1, DOCK4, DOCK6, DOCK7, DOCK9, DOK3, DPYSL3, DSG2, DSP, DTNA, DTNBP1, DUS3L, DYNC1LI1, DYNC1LI2, DYRK1A, DYRK1B, DYRK2, DYRK4, EBAG9, EDC4, EEA1, EEF1A1, EEF1A2, EEF1B2, EEF1D, EEF2, EEF2K, EFHD2, EFR3A, EFS, EGFR, EHBP1, EHBP1L1, EHMT2, EI24, EIF2A, EIF3B, EIF3C, EIF3CL, EIF3G, EIF3J, EIF4B, EIF4EBP1, EIF4ENIF1, EIF4G1, EIF4G2, EIF4G3, EIF5B, ELAVL1, ELF1, ELF2, ELF4, ELK1, EMD, EML3, EML4, EMSY, ENO1, ENO2, ENO3, ENTR1, EPB41, EPB41L1, EPB41L2, EPHA2, EPN1, EPN2, EPN3, EPPK1, EPRS1, EPS15, EPS15L1, EPS8, EPS8L1, EPS8L3, ERBB2, ERCC5, ERICH3, ESPN, ESRRA, ESS2, ESYT1, ESYT2, ETV3, ETV6, EVA1B, EVI2B, EXOC4, EXPH5, EZH2, EZR, FAF1, FAM110B, FAM117A, FAM117B, FAM13A, FAM171A1, FAM53C, FAM8A1, FARP1, FARP2, FASN, FBXL20, FBXO4, FCHO2, FGA, FGB, FGD4, FHIP1B, FILIP1L, FIP1L1, FKBP15, FLCN, FLII, FLNA, FLNB, FLNC, FLVCR1, FMNL1, FN1, FNBP1L, FNIP1, FOXC1, FOXK1, FOXK2, FOXO1, FOXO3, FRMD4A, FRMD8, FTL, FTSJ3, FXR2, FYN, G3BP1, G3BP2, GAB1, GAPDH, GAPVD1, GARNL3, GAS2L1, GAS2L2, GATA4, GATAD2A, GATAD2B, GBF1, GCC1, GDI2, GFPT1, GFUS, GGA3, GIGYF1, GIGYF2, GIT1, GIT2, GLCCI1, GLI2, GLI4, GMIP, GNG12, GOLGA2, GOLGA4, GOLGB1, GON4L, GP1BB, GPALPP1, GPKOW, GPRC5C, GPSM3, GRAMD1C, GRAP2, GRHL1, GRIP1, GRIPAP1, GSK3A, GSK3B, GTF2I, GTPBP8, H1-2, H1-3, H1-4, H1-5, H2BC11, H2BC12, H2BC13, H2BC14, H2BC15, H2BC17, H2BC18, H2BC21, H2BC26, H2BC3, H2BC5, H2BC9, H3-3A, H3-3B, H4C1, H4C11, H4C12, H4C13, H4C14, H4C15, H4C16, H4C2, H4C3, H4C4, H4C5, H4C6, H4C8, H4C9, HABP4, HACD3, HBA1, HBA2, HBB, HBD, HBE1, HBG1, HBG2, HCFC1, HDAC4, HDAC7, HDAC9, HDGF, HDLBP, HECTD4, HEPH, HEXIM2, HIC1, HID1, HIPK1, HIPK2, HJURP, HMGA1, HMGB1, HMGN3, HNF4A, HNRNPA1, HNRNPA1L2, HNRNPA2B1, HNRNPA3, HNRNPC, HNRNPCL1, HNRNPCL2, HNRNPCL3, HNRNPD, HNRNPDL, HNRNPF, HNRNPH1, HNRNPH2, HNRNPH3, HNRNPK, HNRNPM, HNRNPU, HNRNPUL2, HOOK2, HP1BP3, HPS5, HS1BP3, HSF1, HSH2D, HSP90AA1, HSP90AB1, HSP90B1, HSPA12A, HSPA12B, HSPA1A, HSPA1B, HSPA1L, HSPA2, HSPA4, HSPA5, HSPA6, HSPA8, HSPB1, HSPB6, HSPD1, HTT, HUWE1, HYOU1, IBTK, ICE1, IDH2, IFI16, IGF2BP2, IGSF9, IL1RAP, ILF2, ILF3, INPP5D, INPP5F, INTS1, INTS5, IQCE, IQGAP3, IRAG1, IRAG2, IRF2BP1, IRF2BP2, IRF2BPL, IRF3, IRF6, IRS2, ISYNA1, ITGA5, ITGB4, ITPKB, ITPKC, ITPR1, ITPR3, ITPRID2, ITSN1, ITSN2, JCAD, JPT1, JPT2, JUND, JUP, KANK1, KANK2, KANK3, KANSL1, KANSL3, KAT6A, KATNIP, KCTD12, KDM2A, KDM3A, KDM3B, KDM5C, KHDRBS1, KHSRP, KIAA1210, KIAA1217, KIAA1671, KIDINS220, KIF13B, KIF1A, KIF1B, KIF1C, KIF21A, KIF23, KLC1, KLC2, KLC3, KLC4, KLF3, KLF4, KLRG2, KMT2A, KMT2B, KMT2D, KNG1, KPNA3, KRI1, KRT1, KRT10, KRT18, KRT19, KRT2, KRT20, KRT5, KRT6A, KRT6B, KRT6C, KRT7, KRT8, KRT80, KSR1, KTN1, L3MBTL3, LAMTOR1, LARP1, LARP1B, LARP4B, LARP7, LASP1, LATS1, LBH, LCA5, LCK, LCOR, LDB3, LEMD2, LEMD3, LGALS4, LIG1, LIMA1, LIMCH1, LIMD1, LIN52, LIPE, LMNA, LMNB1, LMNB2, LMO7, LNPK, LPIN2, LRATD2, LRBA, LRCH1, LRCH3, LRIF1, LRRC1, LRRFIP1, LRRFIP2, LSM12, LSM14A, LSM8, LSP1, LSR, LTBP1, LYSMD2, LYSMD3, LYST, MACC1, MACF1, MACROH2A1, MAD1L1, MAGEC1, MAGEC2, MAGED2, MAP1A, MAP1B, MAP1S, MAP2, MAP3K11, MAP3K2, MAP3K20, MAP3K7, MAP4, MAP4K5, MAP7, MAP7D1, MAPK1, MAPK3, MARCKS, MARK1, MARK2, MARK3, MARK4, MAST2, MAST3, MAST4, MATR3, MAVS, MBD1, MCF2L, MCM2, MCMBP, MCRIP1, MCRS1, MCTP2, MDC1, MECOM, MECP2, MED1, MED26, MEF2D, MEN1, METTL3, MEX3C, MEX3D, MFAP1, MFF, MGA, MIA2, MICAL3, MICALL2, MIDEAS, MIF, MINDY2, MINK1, MISP, MKI67, MLF2, MLLT10, MOB1A, MOB1B, MOCS2, MORC2, MPDZ, MPHOSPH8, MPRIP, MRTFA, MSANTD2, MSH6, MSL3, MSLN, MSN, MSTO1, MTCL2, MTFR1L, MTMR10, MTMR12, MTMR14, MTMR3, MTOR, MTUS1, MVB12B, MX1, MYBBP1A, MYEF2, MYH10, MYH11, MYH14, MYH9, MYL12A, MYL12B, MYL9, MYLK, MYO10, MYO18A, MYO1G, MYO5A, MYO9A, MYO9B, MYOF, MYPOP, N4BP1, NAB2, NADK, NAGK, NAP1L1, NASP, NAV1, NBEAL2, NBN, NCAPH2, NCBP3, NCF1, NCK1, NCKAP5L, NCKIPSD, NCOA2, NCOA3, NCOA5, NCOR1, NCOR2, NDRG1, NDRG2, NEDD4L, NEK9, NELFA, NELFE, NES, NEXN, NF1, NFATC1, NFATC2, NFATC2IP, NFATC4, NFIX, NFKB1, NFRKB, NHERF1, NHERF2, NHSL1, NHSL2, NHSL3, NIBAN2, NIN, NKAP, NKTR, NMT2, NOAZFP, NOC2L, NOL9, NOP2, NPM1, NR2C2, NR2F6, NRBP1, NRBP2, NSD3, NSFL1C, NSUN2, NSUN5, NT5C, NUCB1, NUCKS1, NUCLEOLIN, NUFIP2, NUMA1, NUMB, NUMBL, NUP107, NUP133, NUP153, NUP155, NUP205, NUP210, NUP214, NUP35, NUP50, NUP98, OCLN, OGFR, OPTN, OSBP, OSBPL10, OSBPL11, OSBPL3, OSBPL7, OTUD5, OTUD7B, OXR1, PABIR1, PABIR2, PABPC1, PACS2, PAFAH1B2, PAGR1, PAK1, PAK2, PAK4, PALLD, PALM2AKAP2, PALM3, PANK2, PARD3, PARD3B, PARN, PARP10, PARP14, PARP4, PARVA, PATJ, PATL1, PAXX, PBRM1, PCBP2, PCIF1, PCM1, PCNT, PCYT1A, PDCD11, PDCD4, PDE3A, PDE4A, PDE7A, PDIA3, PDLIM1, PDLIM2, PDLIM3, PDLIM4, PDLIM7, PDS5B, PDZD2, PEA15, PEAK1, PEBP1, PELP1, PEPD, PFN1, PGAM1, PGK1, PGM1, PGM5, PGR, PGRMC1, PGRMC2, PHACTR4, PHB2, PHC3, PHF12, PHF2, PHF23, PHF3, PHIP, PHKA2, PHLDB1, PHLDB2, PHRF1, PI4K2A, PI4K2B, PI4KA, PICALM, PIEZO1, PIKFYVE, PITPNM1, PITPNM3, PJA1, PKM, PKN1, PKN2, PKP2, PKP3, PKP4, PLCB2, PLCD3, PLCL1, PLD1, PLEC, PLEKHA2, PLEKHA4, PLEKHA5, PLEKHA6, PLEKHA7, PLEKHF2, PLEKHG1, PLEKHG2, PLEKHG5, PLEKHO2, PLEKHS1, PLIN1, PLIN3, PLIN5, PLXDC2, PLXNC1, PML, PNISR, PNKP, PNN, POGZ, POLD3, POLDIP2, POLDIP3, POLM, POLR2M, POP1, POTEE, POTEF, POU2F1, POU2F3, PPAN, PPAN-P2RY11, PPFIA1, PPFIBP1, PPIG, PPIL4, PPIP5K1, PPIP5K2, PPL, PPP1R12A, PPP1R12B, PPP1R12C, PPP1R13B, PPP1R13L, PPP1R14A, PPP1R18, PPP1R35, PPP1R3D, PPP1R3F, PPP1R3G, PPP1R9A, PPP6R1, PPP6R3, PRAG1, PRAM1, PRCC, PRDX6, PRKAB2, PRKACA, PRKACB, PRKACG, PRKAR1A, PRKAR2A, PRKCA, PRKCB, PRKCD, PRKCE, PRKCG, PRKCI, PRKD1, PRKD2, PRKD3, PRKDC, PRKG1, PRKRA, PRKX, PRMT2IP, PROM2, PROSER1, PROSER2, PRP4K, PRPF31, PRPF38A, PRR12, PRR5, PRRC2A, PRRC2B, PRRC2C, PRRG4, PSEN1, PSMB10, PSMD1, PSMD11, PSRC1, PTBP1, PTBP2, PTK2, PTK7, PTOV1, PTPN1, PTPN12, PTPN14, PTPN6, PTPRA, PTS, PTTG1, PTTG2, PUF60, PUM1, PUM2, PURA, PURB, PWWP2A, PXN, PYGO2, R3HDM1, R3HDM2, RAB11A, RAB11B, RAB11FIP5, RAB12, RAB25, RAB7A, RABEP1, RABEP2, RAD23A, RAD50, RAD9A, RAI1, RAI14, RALBP1, RALGAPA1, RALGPS2, RALY, RANBP1, RANBP2, RANGAP1, RAP1GAP2, RAPGEF1, RASAL2, RASIP1, RAVER1, RB1CC1, RBBP8, RBBP8NL, RBM10, RBM12, RBM12B, RBM14, RBM15, RBM15B, RBM27, RBM39, RBM47, RBM5, RBM7, RBMX, RBMXL1, RBMXL2, RBMXL3, RBPMS, RCAN1, RCAN3, RCC1, RCSD1, RELCH, RETREG3, RFFL, RFX7, RGL2, RGL3, RGPD1, RGPD2, RGPD3, RGPD5, RGPD6, RGPD8, RHBDF1, RHBDF2, RHPN2, RICTOR, RIGI, RIN1, RIPK2, RIPOR1, RIPOR2, RMDN3, RMI1, RNF169, RNF214, RNF31, ROBO1, RPL10A, RPL3, RPL31, RPL4, RPL6, RPLP0, RPN1, RPN2, RPRD1A, RPRD1B, RPRD2, RPS10, RPS10-NUDT3, RPS13, RPS14, RPS20, RPS27A, RPS3, RPS4X, RPS6KA4, RPS6KA5, RPS6KB1, RPS8, RPSA, RPTOR, RRAD, RRBP1, RREB1, RRM2, RRP1B, RSF1, RSL1D1, RSPH4A, RSRC2, RTKN, RTN1, RTN4, RUNX1, RUVBL1, RUVBL2, RWDD2B, S100A6, SAAL1, SACK1B, SACK1E, SACK1G, SACK1H, SAFB, SAFB2, SAMD1, SAMHD1, SART1, SASH1, SBF1, SCAF1, SCAF11, SCAMP3, SCAP, SCARF2, SCFD1, SCML2, SCRIB, SDAD1, SDC2, SEC16A, SEC22B, SEC31A, SELENON, SENP3, SERPINA1, SERPINB6, SERPINH1, SF3B1, SF3B2, SFN, SFT2D2, SGTA, SH2D3A, SH2D4A, SH3BP1, SH3BP4, SHANK2, SHARPIN, SHROOM1, SHROOM2, SHROOM3, SHROOM4, SHTN1, SIGIRR, SIK2, SIK3, SIN3B, SIPA1, SIPA1L1, SIPA1L3, SIRT1, SKA3, SKIC2, SLAIN1, SLAIN2, SLC12A4, SLC12A7, SLC25A4, SLC25A5, SLC25A6, SLC26A6, SLC35H1, SLC4A1, SLC4A2, SLC9A1, SMAD1, SMAD2, SMAD3, SMAD5, SMAD9, SMAP2, SMARCA2, SMARCC1, SMARCC2, SMARCE1, SMC4, SMC5, SMG9, SMIM1, SMIM19, SND1, SNIP1, SNRNP200, SNRNP70, SNTB1, SNTB2, SNX1, SNX17, SNX2, SNX3, SNX4, SON, SORBS1, SORBS2, SORBS3, SOS1, SOWAHB, SOWAHC, SOX13, SP100, SP3, SPAG9, SPATA18, SPECC1, SPICE1, SPINDOC, SPN, SPP1, SPTAN1, SPTB, SPTBN1, SPTBN2, SQSTM1, SRC, SRCAP, SRGAP3, SRP14, SRP72, SRRM1, SRRM2, SRRT, SRSF1, SRSF10, SRSF2, SRSF6, SRSF7, SRSF9, SSBP4, SSH3, SSR3, SSX2IP, STAT1, STAT5B, STBD1, STIM1, STIM2, STK11IP, STMN1, STOML2, STRIP1, STRN, STRN4, STUB1, STX10, STX16, STX4, STX7, STXBP1, SUB1, SUDS3, SUGP1, SURF6, SVIL, SYAP1, SYMPK, SYNE1, SYNE2, SYNJ1, SYNJ2, SYNM, SYNPO, SYNPO2, SYNRG, SYTL1, SZRD1, TACR1, TAF3, TAF7, TAGLN, TANK, TASOR, TBC1D1, TBC1D10B, TBC1D15, TBC1D25, TBC1D2B, TBC1D4, TBC1D5, TBX2, TCOF1, TEAD3, TERF2IP, TEX2, TEX264, TF, TFE3, TFPT, TGFB1I1, TGFBI, TGIF2, TGOLN2, THBS1, THOC5, THRAP3, TICRR, TJAP1, TJP1, TJP2, TKT, TLE3, TLE4, TLK2, TLN1, TLN2, TMBIM1, TMEM100, TMEM134, TMEM192, TMEM201, TMEM238, TMEM245, TMEM40, TMEM51, TMEM87A, TMPO, TMX1, TMX2, TNC, TNIK, TNK1, TNRC18, TNS1, TNS2, TNS3, TNXB, TOB1, TOGARAM2, TOM1, TOP2B, TP53BP1, TP53BP2, TP53I11, TP53RK, TPD52L2, TPI1, TPPP, TPR, TPRN, TPX2, TRA2A, TRA2B, TRAF4, TRAFD1, TRAK2, TRAP1, TRAPPC12, TRIM22, TRIM28, TRIM29, TRIM47, TRIM56, TRIOBP, TRIP10, TRIP12, TRIR, TRPM4, TRPM7, TRRAP, TSC2, TSC22D1, TSC22D2, TSC22D4, TSEN54, TSLIG2, TTC28, TTC7A, TTLL12, TTR, TUBA1A, TUBA1B, TUBA1C, TUBA3C, TUBA3D, TUBA3E, TUBA4A, TUBA8, TUBAL3, TUBB, TUBB4A, TUBB4B, TWF1, U2AF2, UBA1, UBA52, UBAP2L, UBB, UBC, UBE2J1, UBE4A, UBE4B, UBR4, UBR5, UBXN2B, UBXN7, UFM1, UGDH, ULK1, UNC13D, UNC45A, UNC5B, UNG, UPF1, USP24, USP42, USP43, USP47, USP5, USP6NL, USP8, UTRN, VAMP4, VARS1, VAV2, VCAN, VCL, VCPIP1, VDAC1, VIM, VPS52, VTI1B, VTN, WAPL, WASHC2A, WASHC2C, WASL, WDR13, WDR26, WDR44, WDR59, WDR62, WDR74, WDR75, WDR77, WEE1, WIPF3, WIZ, WNT5A, WRAP53, WRNIP1, XRCC6, XRN2, YAP1, YEATS2, YES1, YJU2B, YRDC, YTHDC1, YWHAB, YWHAE, YWHAG, YWHAH, YWHAQ, YWHAZ, YY1AP1, ZBTB20, ZBTB21, ZBTB46, ZBTB7A, ZC3H11A, ZC3H12A, ZC3H13, ZC3H14, ZC3H4, ZC3HAV1, ZC3HC1, ZCCHC17, ZCCHC8, ZDHHC23, ZDHHC5, ZDHHC8, ZFAND2B, ZFC3H1, ZFP36, ZFP36L1, ZFP36L2, ZFP64, ZFP91, ZFP92, ZHX3, ZKSCAN1, ZMYM3, ZMYM4, ZMYND8, ZNF106, ZNF185, ZNF219, ZNF280C, ZNF282, ZNF318, ZNF362, ZNF408, ZNF444, ZNF512B, ZNF516, ZNF521, ZNF574, ZNF609, ZNF618, ZNF652, ZNF655, ZNF687, ZNF768, ZNF777, ZNF827, ZNRF1, ZNRF2, ZRANB2, ZSCAN18, ZXDA, ZXDB, ZYX, ZZEF1
Column: 12014_2018_9202_MOESM5_ESM.xlsx-Phosphopeptides-Gene
Caption: protein yield was evaluated by BCA protein assay. A total of 64,682 peptides covering 8**5**  Additional file 5: Table S5. Identified peptides, proteins, and phosphopeptides

Paper: PMC6074037
